Paper: PMC7945014
Source: Rummagene, which extracts columns of genes from supplementary tables. Genes are given as human symbols even where the study used another organism, and not in the table's order.

Column: tables2_bhaa327.xlsx-Global_SA_HGE-hgnc_symbol
Caption: Click here for additional data file
Genes (18): ARL17A ARL17B CRHR1 ERBB3 FOXO3 ITGA7 KANSL1 LRRC37A LRRC37A2 MAPT MYL6B NSF PLEKHM1 RPS26 SPPL2C STH SUOX WNT3

Column: tables2_bhaa327.xlsx-Regional_SA_HGE-hgnc_symbol
Caption: Click here for additional data file
Genes (46): ARHGAP31 ARL17A ARL17B AS3MT BLMH BORCS7 CDC7 CENPW CORO6 CRHR1 DGKQ DIPK1A EFCAB5 EVI5 FAM170B FANCC FSIP1 HAO2 HEY2 HOXB2 KANSL1 KIAA1755 LMO4 LRRC37A LRRC37A2 MAPT NSF NT5C2 PAX7 PGM1 PLEKHM1 RASL11B RNF212 SPPL2C SSH2 STH TCF4 THBS1 TMED5 TRIM8 UVSSA VSTM4 WARS2 WDFY4 WNT3 ZIC4
